Paper: PMC7502540
Gene lists read by software from the paper's tables and supplementary files (Rummagene). Names were converted to human gene symbols, whatever the organism studied; row order is not kept.

Column: NIHMS1601243-supplement-1601243_SourceDataTable3.xlsx-Sheet1-UPR_XBP1s
Caption: genes that are preferentially induced by the IRE1/XBP1s, ATF6, or PERK UPR signaling pathways (**Source Data Table 3**)
Genes (20): PDIA5, LMAN1, SRPRB, DERL2, SEC23B, UFM1, MBNL2, SSR3, SRP19, OSTC, FICD, DNAJB9, HSPA13, PLPP5, SEC31A, EDEM2, SSR1, DNAJC10, STT3A, SEC61A1

Column: NIHMS1601243-supplement-1601243_SourceDataTable3.xlsx-Sheet1-UPR_ATF6
Caption: genes that are preferentially induced by the IRE1/XBP1s, ATF6, or PERK UPR signaling pathways (**Source Data Table 3**)
Genes (20): SELENOK, DNAJB11, HYOU1, STARD4, MIS12, HSD17B7, HERPUD1, HSPA5, SLC39A14, SEL1L, MANF, UGDH, ERP44, PDIA6, PLEKHA6, PDIA4, SLFN11, CALR, CRELD2, TMEM50B

Column: NIHMS1601243-supplement-1601243_SourceDataTable3.xlsx-Sheet1-UPR_PERK
Caption: genes that are preferentially induced by the IRE1/XBP1s, ATF6, or PERK UPR signaling pathways (**Source Data Table 3**)
Genes (19): LMO4, DDIT3, ATF4, CARS1, DDIT4, CEBPB, SLC1A4, ATF6, ATF3, TRIB3, YARS1, PPP1R15A, MTHFR, WARS1, PON2, ABCF2, CBX4, ASNS, GADD45A

Column: NIHMS1601243-supplement-1601243_SourceDataTable3.xlsx-Sheet1-HSR
Caption: genes that are preferentially induced by the IRE1/XBP1s, ATF6, or PERK UPR signaling pathways (**Source Data Table 3**)
Genes (19): GADD45B, SERPINH1, HSPA4L, HSPD1, HBA2, BAG3, IER5, HSPA1A, DNAJB4, HSPA1B, HSPH1, HSP90AA1, RGS2, CCN1, DNAJB1, CRYAB, HSPB1, CLU, MRPL18

Column: NIHMS1601243-supplement-1601243_SourceDataTable3.xlsx-Sheet1-OSR
Caption: genes that are preferentially induced by the IRE1/XBP1s, ATF6, or PERK UPR signaling pathways (**Source Data Table 3**)
Genes (15): TXN, GSR, SOD2, SOD1, GCLM, ME1, TP53, GCLC, NQO1, HMOX1, PRDX1, SQSTM1, GPX1, TXNRD1, BTG2

Column: NIHMS1601243-supplement-1601243_SourceDataTable3.xlsx-Sheet1-Other
Caption: genes that are preferentially induced by the IRE1/XBP1s, ATF6, or PERK UPR signaling pathways (**Source Data Table 3**)
Genes (55): EIF4H, UBE2D3, GUSB, TNFAIP3, SSBP1, SLC2A1, CLPP, TIMM17A, AFG3L2, DNAJA3, FLT1, RELA, MRPL9, CCL2, TRAF2, ICAM1, NFKB1, ENDOG, PSMB1, ANAPC5, ATP5F1B, ARF1, RPL13, NFKBIA, RPLP0, YME1L1, HSPA9, CCL5, TXN2, TFRC, SERPINA3, NFKB2, PIGT, CEBPA, MRPL20, PGK1, SUPT6H, GAPDH, PRELID1, OMA1, RNF181, LDHA, RBM42, THRAP3, CHMP4B, B2M, AK3, HNRNPK, TOMM22, LONP1, SUMO1, SLC25A28, EDN1, UFC1, VEGFA

Column: NIHMS1601243-supplement-1601243_SourceDataTable3.xlsx-Sheet1-ER_Proteostasis
Caption: genes that are preferentially induced by the IRE1/XBP1s, ATF6, or PERK UPR signaling pathways (**Source Data Table 3**)
Genes (43): SYVN1, P4HB, EDEM1, CALR, HERPUD1, DERL2, SEC63, SEC24A, HYOU1, OS9, DDOST, SEC24D, RPN1, ERO1A, STT3A, LMAN1, PDIA3, SIL1, HSP90B1, CANX, SEC31A, DERL3, DNAJC3, HSPA5, DNAJB9, DERL1, DNAJC1, DNAJC16, SERPINH1, EDEM2, PDIA4, ERO1B, DNAJB11, SEL1L, PDIA6, SEC24C, HSPA13, ERLEC1, SEC23B, VCP, SEC23A, EDEM3, DNAJC10

Column: NIHMS1601243-supplement-1601243_SourceDataTable3.xlsx-Sheet1-Cyto_Nucleus_Proteostasis
Caption: genes that are preferentially induced by the IRE1/XBP1s, ATF6, or PERK UPR signaling pathways (**Source Data Table 3**)
Genes (71): DNAJB1, HSPA2, DNAJC28, HSP90AA1, HSPA1A, HSP90AB1, STUB1, DNAJC13, HSPA4L, AIP, DNAJC9, DNAJC8, DNAJC30, DNAJB5, BAG6, DNAJC17, ST13, DNAJC21, DNAJC12, HSPA1L, SACS, DNAJC24, PFDN2, HSPB1, HSPA8, CCT4, DNAJC2, DNAJC5, CCT6B, UXT, DNAJA1, TCP1, DNAJC11, HSPBP1, DNAJB2, CCT8, CCT2, BAG1, BAG2, CCT7, PFDN5, CDK5R1, BAG4, BAG5, DNAJB6, GAK, HSPH1, DNAJC6, DNAJA2, HSPA1B, CCT6A, CCT3, HSPA4, DNAJC7, HSPB8, PFDN6, SUGT1, PFDN4, CCT5, DNAJC27, CDC37, PPID, HSPA12A, DNAJB4, FKBP5, AHSA1, HSPA14, DNAJB7, PFDN1, BAG3, FKBP4

Column: NIHMS1601243-supplement-1601243_SourceDataTable3.xlsx-Sheet1-Mito_Proteostasis
Caption: genes that are preferentially induced by the IRE1/XBP1s, ATF6, or PERK UPR signaling pathways (**Source Data Table 3**)
Genes (17): TOMM70, SPG7, HSPD1, AFG3L2, GRPEL2, TRAP1, CLPP, HSPA9, DNAJC19, YME1L1, LONP1, PARL, HSCB, HSPE1, DNAJA3, GRPEL1, CLPX
